Source: Rummagene, which extracts columns of genes from supplementary tables. Genes are given as human symbols even where the study used another organism, and not in the table's order.

Genes (10): ARNT, TFAM, KDM5A, TP53, PML, RB1, NFE2L2, ESRRA, NRF1, RRP1B
Column: 12974_2021_2277_MOESM1_ESM.docx-2-Common
Caption: were obtained from the same animals or cell samples as outlined in Additional file **1**  Additional file 1. Additional tables and figures

Genes (10): MED14, CBFA2T3, STAT6, ZFPM1, FOXO4, FOXO3, IRF7, SPI1, FOXO1, TRIM24
Column: 12974_2021_2277_MOESM1_ESM.docx-2-Microglia
Caption: were obtained from the same animals or cell samples as outlined in Additional file **1**  Additional file 1. Additional tables and figures

Genes (10): TP53, KDM5A, ERG, REL, PAX6, VAX2, CLOCK, TCF7L2, ATF2, YAP1
Column: 12974_2021_2277_MOESM1_ESM.docx-2-Astrocytes
Caption: were obtained from the same animals or cell samples as outlined in Additional file **1**  Additional file 1. Additional tables and figures

Paper: PMC8520650
